Paper: PMC9868253 (part 1 of 2)
Gene lists read by software from the paper's tables and supplementary files (Rummagene). Names were converted to human gene symbols, whatever the organism studied; row order is not kept.

Column: Table2.XLSX-DEXSeqResults_protoDM1-groupID
Caption: Click here for additional data file
Genes (579): ABCA8, ABCA9, ABCB4, ABCE1, ABLIM2, ACACA, ACADVL, ACAT1, ACO2, ACTN2, ACVR1, ADSS1, AFAP1L1, AGBL1, AGL, AIMP1, AK2, AKAP1, AKAP9, ALDH3A2, ALPK2, ANKFY1, ANKMY2, ANKRD10, ANKRD26, ANKRD36, AP4S1, APBB2, APLP2, APOBEC2, APP, APPL1, ARFGEF1, ARFGEF2, ARHGAP21, ARL6IP5, ART3, ASPH, ATG12, ATG2B, ATL2, ATM, ATP11B, ATP2A1, ATP5F1A, ATP5F1E, ATP5IF1, ATP8A1, ATRX, BAG6, BCKDK, BDP1, BICC1, BMPR1A, BNIP3, BRD10, BTBD3, BTD, BTRC, C1orf21, C8orf33, CACNA1S, CACNB1, CALU, CAMK2B, CAMK2G, CAMSAP2, CAPN7, CAPZB, CARD8, CASQ1, CBX3, CCDC90B, CCNB1IP1, CCNG1, CCSER2, CD36, CD46, CD47, CD55, CD83, CD99, CD99L2, CDIN1, CDIPT, CDK5RAP2, CDT1, CDV3, CEP170, CFL2, CHD7, CHMP4B, CHTOP, CHUK, CKM, CLASP2, CLCN1, CLIC4, CLIC5, CLIP1, CLIP4, CLK1, CLOCK, CLUH, CMSS1, CNOT1, CNOT7, COL15A1, COL5A3, COL6A6, CORO6, COX10, CPSF2, CRB2, CREB1, CRIM1, CRY1, CRY2, CSAD, CSDE1, CSRP3, CTH, CTNNA1, CYB561A3, DAAM1, DAP3, DAPK2, DDHD1, DDX1, DDX60L, DEF8, DENND5A, DIP2C, DIS3, DLAT, DLG1, DMD, DNAH11, DNAH3, DNAJA2, DNAJB2, DNAJB6, DNAJB9, DNAJC2, DNAJC8, DNM1L, DNMBP, DPF2, DST, EAF1, ECI2, EDRF1, EEF1D, EFR3A, EGFR, EHBP1L1, EIF2A, EIF2AK3, EIF3A, EIF4G1, EIF4G3, ELAVL1, ELMOD2, EMC4, EMD, EPC1, EPM2A, ERCC6L2, ETFBKMT, EXOC1, EZH1, FAM13A, FAM13C, FAM184B, FANCM, FBH1, FER, FEZ2, FGD6, FGGY, FHIP1A, FHL3, FKBP3, FLII, FLNC, FNBP1L, FOSL2, FRYL, FSD2, FXR1, GAB1, GABARAPL2, GAPDH, GBE1, GHITM, GIT2, GNAS, GOLGA4, GOLGA8N, GPAT3, GPLD1, GPR157, GREB1L, GRIP2, GRK4, GSE1, GSK3B, GSTK1, GTF3A, GTPBP1, GTPBP4, H2BC5, HACD1, HACL2, HADH, HBB, HBS1L, HECTD1, HEMK2, HERPUD1, HIPK2, HLA-C, HLA-E, HNRNPA2B1, HNRNPDL, HNRNPU, HOMER1, HSP90AA1, HSP90AB1, HYCC1, IARS2, IFI44L, IFT46, IGFN1, IGSF22, IL17RB, IMPACT, INPP1, INPP4B, IQGAP1, IQSEC1, ITSN2, KAT6A, KAT6B, KBTBD12, KCMF1, KDM3B, KDM5A, KIF13A, KIF22, KIF24, KIF26A, KIF3A, KIF5B, KLHL18, KLHL5, KMT2C, KNTC1, KRR1, KTN1, LAMA2, LBP, LDB3, LIMCH1, LLGL1, LMAN1, LMAN2, LMAN2L, LMBR1L, LMNA, LPL, LRBA, LRRC39, LTN1, MACO1, MAN1A1, MAN1A2, MAP2K6, MAP3K20, MAP3K7, MAP3K8, MAP4, MAP7D3, MAPT, MASP1, MBD5, MBNL1, MBNL2, MBOAT2, MBTPS1, MCPH1, MDN1, ME2, MECP2, MED13L, MEF2C, METAP2, METTL3, MFAP5, MITD1, MITF, MME, MORF4L1, MRPL10, MRPL34, MRPS18A, MRPS22, MRPS30, MRPS33, MSH3, MSI2, MSL3, MTBP, MTMR3, MYBPC1, MYH1, MYH11, MYH14, MYH2, MYL12A, MYL2, MYL3, MYLK2, MYLK3, MYO1D, MYOM1, MYOM2, MYOT, MYPN, NAP1L1, NCAM1, NCOR1, NEB, NEDD4, NEDD9, NEK9, NF1, NFIB, NFIX, NGDN, NIBAN1, NIPBL, NISCH, NONO, NPTN, NR3C2, NREP, NUDT4, NUP58, OBSCN, OCIAD1, OCRL, OGA, OGDH, OPA1, OTUD4, P4HB, PALM2AKAP2, PAM, PARD3, PARG, PATJ, PCCA, PCSK7, PDE4DIP, PDHX, PDLIM3, PDLIM5, PFDN2, PFKL, PFKM, PGM1, PGPEP1, PHC3, PHF20, PHF7, PICALM, PIERCE2, PIH1D1, PKM, PLEC, PLEKHG1, PNISR, POLR2B, POP7, PPARGC1A, PPIG, PPP1CC, PPP1R15A, PPP1R1A, PPP1R9A, PPP1R9B, PPP2R2A, PRDM11, PREPL, PRKAG2, PRPF31, PRPF38B, PRPS1, PRRC2C, PSMA5, PSMB1, PSMC6, PSMD4, PSMD7, PSME4, PSPC1, PTCD3, PTDSS1, PTP4A3, PTPRB, PTPRG, PUSL1, RAB10, RAB18, RAB7A, RAP1GDS1, RARS2, RBM25, RBM39, RBX1, RC3H2, RELL1, RETREG2, REV3L, RFC4, RIOK3, RIT1, RNF123, RNF130, RNF19A, RNPS1, RO60, ROCK1, ROMO1, RORC, RPA1, RPA3, RPL30, RPL37, RPL6, RPRD1A, RPS19, RPS25, RPS6KA3, RPS7, RRM2B, RSL1D1, RTCB, SAP30L, SCAF4, SCARF1, SCN1B, SCOC, SCRN3, SDCCAG8, SEC13, SEC62, SELENOW, SEMA3C, SEPTIN11, SEPTIN8, SETD3, SFMBT2, SGCG, SGMS2, SH3PXD2A, SIRAL1, SIRT2, SIVA1, SKIL, SLC25A17, SLC35F5, SLC38A2, SLC4A7, SLN, SLU7, SMARCA2, SMARCA5, SMC5, SMDT1, SMPDL3A, SMTNL1, SMYD2, SNX1, SNX24, SORBS1, SPG7, SPTBN1, SRBD1, SREK1, SRP54, SRPK2, SRRT, SRSF11, SRSF5, SSU72, STRIT1, STYXL1, SUCLG1, SUOX, SVIL, SYNC, SYNE1, SYNPO2, TACC2, TAF13, TANC1, TANK, TBCK, TCF4, TDG, TET2, TGOLN2, THADA, THAP6, THRAP3, TMEM243, TMEM38A, TMEM59, TMOD1, TNIK, TNKS, TNNC2, TNNI1, TNNT3, TOGARAM1, TOM1L2, TOX4, TPD52L1, TPM1, TPM2, TPM4, TRDN, TREH, TRNT1, TTC33, TTI2, TULP4, TXNL4A, TXNRD1, UBAC1, UBB, UBE2D3, UBE2H, UBE2I, UBE3B, UPK3A, UQCRB, UQCRH, USO1, USP1, USP32, USP33, USP34, USP42, USP53, USP7, USP8, VDAC3, VEGFA, VEZT, VPS13A, VPS37A, VPS8, WDR43, WIPI2, WNK1, WWP1, XIRP2, YBX3, ZBTB44, ZFX, ZMYND11, ZNF532, ZNF827, ZRANB2, ZSCAN25, ZSCAN31

Column: Table2.XLSX-DEXSeqResults_protoDM1-external_gene_name
Caption: Click here for additional data file
Genes (578): ABCA8, ABCA9, ABCB4, ABCE1, ABLIM2, ACACA, ACADVL, ACAT1, ACO2, ACTN2, ACVR1, ADSS1, AFAP1L1, AGBL1, AGL, AIMP1, AK2, AKAP1, AKAP9, ALDH3A2, ALPK2, ANKFY1, ANKMY2, ANKRD10, ANKRD26, ANKRD36, AP4S1, APBB2, APLP2, APOBEC2, APP, APPL1, ARFGEF1, ARFGEF2, ARHGAP21, ARL6IP5, ART3, ASPH, ATG12, ATG2B, ATL2, ATM, ATP11B, ATP2A1, ATP5F1A, ATP5F1E, ATP5IF1, ATP8A1, ATRX, BAG6, BCKDK, BDP1, BICC1, BMPR1A, BNIP3, BRD10, BTBD3, BTD, BTRC, C1orf21, C8orf33, CACNA1S, CACNB1, CALU, CAMK2B, CAMK2G, CAMSAP2, CAPN7, CAPZB, CARD8, CASQ1, CBX3, CCDC90B, CCNB1IP1, CCNG1, CCSER2, CD36, CD46, CD47, CD55, CD83, CD99, CD99L2, CDIN1, CDIPT, CDK5RAP2, CDT1, CDV3, CEP170, CFL2, CHD7, CHMP4B, CHTOP, CHUK, CKM, CLASP2, CLCN1, CLIC4, CLIC5, CLIP1, CLIP4, CLK1, CLOCK, CLUH, CMSS1, CNOT1, CNOT7, COL15A1, COL5A3, COL6A6, CORO6, COX10, CPSF2, CRB2, CREB1, CRIM1, CRY1, CRY2, CSAD, CSDE1, CSRP3, CTH, CTNNA1, CYB561A3, CYTIP, DAAM1, DAP3, DAPK2, DDHD1, DDX1, DDX60L, DEF8, DENND5A, DIP2C, DIS3, DLAT, DMD, DNAH11, DNAH3, DNAJA2, DNAJB2, DNAJB6, DNAJB9, DNAJC2, DNAJC8, DNM1L, DNMBP, DPF2, DST, DYM, EAF1, ECI2, EDRF1, EFR3A, EGFR, EHBP1L1, EIF2A, EIF2AK3, EIF3A, EIF4G1, EIF4G3, ELAVL1, ELMOD2, EMC4, EMD, EPC1, EPM2A, ERCC6L2, ETFBKMT, EXOC1, EZH1, FAM13A, FAM13C, FAM184B, FANCM, FBH1, FER, FEZ2, FGD6, FGGY, FHIP1A, FHL3, FKBP3, FKBP4, FLII, FLNC, FNBP1L, FOSL2, FRYL, FSD2, FXR1, GAB1, GABARAPL2, GAPDH, GBE1, GHITM, GIT2, GNAS, GOLGA4, GOLGA8N, GPAT3, GPLD1, GPR157, GREB1L, GRIP2, GRK4, GSE1, GSK3B, GSTK1, GTF3A, GTPBP1, GTPBP4, H2BC5, HACD1, HACL2, HADH, HBB, HBS1L, HECTD1, HEMK2, HERPUD1, HIPK2, HLA-C, HLA-E, HNRNPA2B1, HNRNPDL, HNRNPU, HOMER1, HSP90AA1, HSP90AB1, HYCC1, IARS2, IFI44L, IFT46, IGFN1, IGSF22, IL17RB, IMPACT, INPP1, INPP4B, IQGAP1, IQSEC1, ITSN2, KAT6A, KAT6B, KBTBD12, KCMF1, KDM3B, KDM5A, KIF13A, KIF22, KIF24, KIF26A, KIF3A, KIF5B, KLHL18, KLHL5, KMT2C, KNTC1, KRR1, KTN1, LAMA2, LBP, LDB3, LIMCH1, LLGL1, LMAN1, LMAN2, LMAN2L, LMBR1L, LMNA, LPL, LRBA, LRRC39, LTN1, MACO1, MAN1A1, MAN1A2, MAP2K6, MAP3K20, MAP3K7, MAP3K8, MAP4, MAP7D3, MAPT, MASP1, MBD5, MBNL1, MBNL2, MBOAT2, MBTPS1, MCPH1, MDN1, ME2, MECP2, MED13L, MEF2C, METAP2, METTL3, MFAP5, MITD1, MITF, MME, MORF4L1, MRPL10, MRPL34, MRPS18A, MRPS22, MRPS30, MRPS33, MSH3, MSI2, MSL3, MTBP, MTMR3, MYBPC1, MYH1, MYH11, MYH14, MYH2, MYL12A, MYL2, MYL3, MYLK2, MYLK3, MYO1D, MYOM1, MYOM2, MYOT, MYPN, NAP1L1, NCAM1, NCOR1, NEB, NEDD4, NEDD9, NEK9, NF1, NFIB, NFIX, NGDN, NIBAN1, NIPBL, NISCH, NOMO2, NPTN, NR3C2, NREP, NUDT4, NUP58, OBSCN, OCIAD1, OCRL, OGA, OGDH, OPA1, OTUD4, PALM2AKAP2, PAM, PARD3, PARG, PATJ, PCCA, PCSK7, PDE4DIP, PDHX, PDLIM3, PDLIM5, PFDN2, PFKL, PFKM, PGM1, PGPEP1, PHC3, PHF20, PHF7, PICALM, PIERCE2, PIH1D1, PKM, PLEC, PLEKHG1, PNISR, POLR2B, POP7, PPARGC1A, PPIG, PPP1CC, PPP1R15A, PPP1R1A, PPP1R9A, PPP1R9B, PPP2R2A, PRDM11, PREPL, PRKAG2, PRPF31, PRPF38B, PRPS1, PRRC2C, PSMA5, PSMB1, PSMC6, PSMD4, PSMD7, PSME4, PSPC1, PTCD3, PTDSS1, PTP4A3, PTPRB, PTPRG, PUSL1, RAB10, RAB18, RAB7A, RAP1GDS1, RARS2, RBM25, RBM39, RBX1, RC3H2, RELL1, RETREG2, REV3L, RFC4, RGS6, RIOK3, RIT1, RNF123, RNF130, RNF19A, RNPS1, RO60, ROCK1, ROMO1, RORC, RPA1, RPA3, RPL30, RPL37, RPL6, RPRD1A, RPS19, RPS25, RPS6KA3, RPS7, RRM2B, RSL1D1, RTCB, SAP30L, SCAF4, SCARF1, SCN1B, SCOC, SCRN3, SDCCAG8, SEC13, SEC62, SELENOW, SEMA3C, SEPTIN11, SEPTIN8, SETD3, SFMBT2, SGCG, SGMS2, SH3PXD2A, SIRAL1, SIRT2, SIVA1, SKIL, SLC25A17, SLC35F5, SLC38A2, SLC4A7, SLN, SLU7, SMARCA2, SMARCA5, SMC5, SMDT1, SMPDL3A, SMTNL1, SMYD2, SNX1, SNX24, SORBS1, SPTBN1, SRBD1, SREK1, SRP54, SRPK2, SRRT, SRSF11, SRSF5, SSU72, STRIT1, STYXL1, SUCLG1, SUOX, SVIL, SYNC, SYNE1, SYNPO2, TACC2, TAF13, TANC1, TANK, TBCK, TDG, TET2, TGOLN2, THADA, THAP6, THRAP3, TMEM243, TMEM38A, TMEM59, TMOD1, TNIK, TNKS, TNNC2, TNNI1, TNNT3, TOGARAM1, TOM1L2, TOX4, TPD52L1, TPM1, TPM2, TPM4, TRDN, TREH, TRNT1, TTC33, TTI2, TULP4, TXNL4A, TXNRD1, UBAC1, UBB, UBE2D3, UBE2H, UBE2I, UBE3B, UPK3A, UQCRB, UQCRH, USO1, USP1, USP32, USP33, USP34, USP42, USP53, USP7, USP8, VDAC3, VEGFA, VEZT, VPS13A, VPS37A, VPS8, WDR43, WIPI2, WNK1, WWP1, XIRP2, YBX3, ZBTB44, ZFX, ZMYND11, ZNF532, ZNF827, ZRANB2, ZSCAN25, ZSCAN31

Column: Table2.XLSX-DEXSeqResults_DM1-groupID
Caption: Click here for additional data file
Genes (1314): AACS, AAMDC, ABCA1, ABCA6, ABCD3, ABI2, ABLIM1, ABLIM2, ACACB, ACADVL, ACAP2, ACOT11, ACOT8, ACOT9, ACSBG1, ACSF2, ACSS3, ACTA1, ACTN2, ACTN4, ACVR1, ACVR2A, ADAMTS2, ADD1, ADGRA2, ADGRF3, ADGRV1, ADNP, ADPRHL1, ADSS1, AFDN, AGBL1, AGBL5, AGL, AGO1, AGPS, AGTPBP1, AHCYL1, AIFM1, AIMP1, AK2, AKAP1, AKAP9, AKNA, AKR1A1, AKT1, AKT2, AKTIP, ALDH1L1, ALDH5A1, ALMS1, ALPK3, ANGPT1, ANK1, ANK2, ANK3, ANKH, ANKLE2, ANKRD10, ANKRD26, ANKRD27, ANKRD36C, ANKRD37, ANKRD9, ANXA4, ANXA6, AOX1, AP2A1, AP2B1, AP2M1, AP3D1, AP3M2, AP5M1, APBB1, APBB2, APIP, APPL1, ARAP2, ARG2, ARHGAP10, ARHGAP12, ARHGAP21, ARHGAP28, ARHGAP5, ARHGEF10L, ARHGEF7, ARID5B, ARK2C, ARPP21, ARX, ASB15, ASB5, ASB6, ASB8, ASPH, ATCAY, ATF4, ATF7IP, ATG12, ATG16L2, ATP1A1, ATP1A4, ATP2A1, ATP2A2, ATP2B1, ATP6V1D, ATP6V1H, ATP8A1, ATRX, ATXN2, AUTS2, BARD1, BCL2, BCL2L13, BCL7C, BCLAF3, BDNF, BDP1, BECN1, BEST1, BEST3, BICC1, BICD1, BICD2, BID, BIN1, BLCAP, BLTP1, BLTP2, BOD1, BOLA3, BOLL, BPGM, BRAF, BRD10, BRD4, BRF1, BTBD7, BTD, BTF3, BTNL9, C10orf67, C12orf75, C15orf61, C19orf12, C19orf47, C1orf52, C2CD3, C2orf68, C5orf15, C9orf85, CA14, CACNA1S, CACNA2D1, CACNA2D3, CACNB1, CACYBP, CALM1, CALM3, CALU, CAMK2A, CAMK2B, CAMK2D, CAMK2G, CAMKMT, CAMTA1, CAPN2, CAPZB, CARM1, CARS2, CASKIN1, CASP8, CAST, CBX1, CCDC102B, CCDC137, CCDC138, CCDC157, CCDC18, CCDC60, CCDC62, CCDC63, CCDC66, CCDC7, CCDC80, CCDC92, CCDC93, CCNH, CCNI, CCR3, CCT7, CD36, CD47, CD55, CD99, CD99L2, CDC42BPA, CDC50B, CDC73, CDH2, CDIN1, CDIP1, CDK5RAP2, CDYL, CEBPG, CELF1, CELF2, CENPC, CEP128, CEP170, CEP295, CEP44, CEP68, CEP72, CERS2, CERT1, CFL2, CHD6, CHPF, CHST9, CHTOP, CHUK, CIAO1, CIMIP2B, CIRBP, CISD2, CLASP1, CLASP2, CLCN1, CLCNKA, CLIP1, CLK1, CLK3, CLNS1A, CLTB, CLTCL1, CMAS, CMC1, CMYA5, CNBD2, CNKSR2, CNOT7, CNTRL, COA6, COBL, COL21A1, COL28A1, COL6A6, COPZ2, COQ2, COQ6, CORO6, COXFA4L2, CPSF6, CRB2, CREB3L2, CREM, CRYAB, CSMD1, CSNK1D, CSNK2A1, CSTPP1, CTIF, CTNNB1, CTSH, CUEDC1, CUX1, CYB561A3, CYB5R1, CYBC1, CYC1, CYP2J2, CYREN, DAAM2, DAB2IP, DAPK2, DAPP1, DARS1, DCAF10, DCAF6, DCDC2, DDA1, DDB1, DDX11, DDX18, DDX24, DDX59, DES, DESI1, DGKD, DGLUCY, DHCR24, DHRS1, DHRS3, DHRS4, DIAPH1, DIAPH2, DIO2, DIP2B, DISP1, DLEU7, DMAC2, DMD, DNAAF9, DNAH1, DNAH10, DNAH11, DNAH3, DNAI4, DNAJB1, DNAJB2, DNAJB6, DNAJC13, DNAJC3, DNAJC8, DNAL1, DNASE1L1, DNASE2, DNM1L, DNM3, DNTTIP2, DOCK7, DOCK9, DPF2, DPH7, DPY19L3, DRC8, DST, DSTN, DTNA, DUSP7, DVL3, DYM, DYNC1H1, DYNC2H1, DYNC2LI1, DYRK1A, DYRK2, E2F4, E2F5, EAF1, ECI1, ECPAS, EEF1D, EFCAB14, EFR3A, EFTUD2, EGFLAM, EHD1, EIF2AK3, EIF2B3, EIF2B5, EIF2D, EIF2S1, EIF3F, EIF4E2, EIF4G1, ELMOD2, ELOF1, ELP1, ELP2, ELP4, EMC9, ENAH, ENDOV, ENO3, ENOSF1, ENSA, ENTPD6, ENTREP1, EOLA1, EPC1, ERAP1, ERBB2, ERCC6, ERGIC1, ERICH1, ERN1, ESRRA, ESYT2, ETF1, ETFA, ETFRF1, EWSR1, EXOC3, EXOC7, EXT1, EYA4, FABP7, FAHD1, FAM114A2, FAM120AOS, FAM133B, FAM13A, FAM13C, FAM151A, FAM169A, FAM184B, FANCC, FANCI, FANCM, FASTK, FASTKD1, FASTKD2, FAT1, FBRSL1, FBXO11, FBXO32, FBXO34, FBXW11, FBXW4, FBXW5, FBXW8, FCGRT, FERMT2, FEZ2, FGD6, FGF13, FGGY, FH, FHL1, FHL2, FHL3, FHOD1, FILIP1, FKBP4, FLNC, FN1, FNDC5, FOXK2, FOXP2, FOXRED1, FRS2, FTO, FUOM, FUS, FXR1, FXR2, FYB2, FYN, G3BP1, GADD45GIP1, GAK, GAPDH, GAPVD1, GART, GBF1, GDAP1, GGNBP2, GIN1, GIPC1, GIT2, GLG1, GLI3, GNAS, GOLGA4, GOLGA8B, GOLIM4, GOLM1, GPAA1, GPATCH1, GPC1, GPCPD1, GPD1, GPM6B, GPNMB, GPR87, GPRC5B, GPSM2, GPT2, GPX3, GRAMD1B, GREB1L, GRIP2, GRK4, GRPEL2, GSAP, GSE1, GSTM3, GTF3A, GTF3C2, GTPBP1, GTPBP4, GUK1, GULP1, HACD1, HBB, HBS1L, HDAC6, HDAC9, HDDC2, HEBP2, HECTD1, HECTD2, HECW1, HEMK2, HERC1, HERPUD1, HEXB, HGS, HIPK1, HK1, HMGB1, HMGCLL1, HMGXB4, HNRNPF, HNRNPH1, HNRNPH3, HNRNPU, HP1BP3, HPS5, HSP90AB1, HSPA12A, HSPBAP1, HSPG2, IARS1, IDH2, IDH3A, IDH3B, IDI1, IFFO1, IFT27, IFT88, IGDCC4, IL3RA, ILF3, IMPA2, IMPDH2, INPP4A, INPP4B, INPP5K, INSR, IQCK, IQSEC1, ISCU, ITGA3, ITGA7, ITGAE, ITGB1, ITPR1, ITSN1, JAK2, KANSL1L, KANTR, KARS1, KAT6A, KAT8, KAZALD1, KBTBD12, KBTBD2, KCNMA1, KCNT1, KDM2A, KDM2B, KDM4B, KDM5B, KDSR, KIAA0930, KIAA1217, KIF13A, KIF15, KIF1C, KIF22, KIF24, KLHL21, KMT2C, KMT2E, KPNA4, KRI1, KTN1, KY, LAMP2, LCMT1, LCOR, LCORL, LDAF1, LDB3, LGMN, LIMCH1, LIMK1, LIMS1, LIN9, LLGL1, LMO3, LMO4, LMOD1, LMTK2, LNX1, LOC441239, LONP2, LPIN1, LPP, LRIG3, LRP1, LRPPRC, LRRC28, LRRC7, LSG1, LSM5, LSS, LTBP3, LTO1, LUC7L, LYRM1, LYSMD4, MACF1, MACROH2A2, MAD2L2, MAFK, MAGED2, MAGIX, MALSU1, MAN1A2, MAN2C1, MAP3K1, MAP3K11, MAP3K12, MAP3K20, MAP3K7CL, MAP4, MAP4K1, MAP4K4, MAP7D3, MAPK10, MAPK8IP3, MAPK9, MAPRE2, MAPT, MARCHF1, MARCHF6, MASP1, MATN2, MB, MBD1, MBD5, MBNL1, MBNL2, MBOAT2, MCCC2, MCFD2, MDN1, ME2, MED12L, MED13, MED13L, MED21, MEF2C, MEF2D, MET, METAP2, METTL22, METTL25B, MFF, MFN2, MFSD8, MGA, MGAT1, MGST2, MGST3, MIA3, MIB2, MIEN1, MIF4GD, MINDY3, MIOS, MIPOL1, MIX23, MKLN1, MKRN1, MLF1, MLXIP, MMADHC, MMP14, MMP19, MMS19, MN1, MNMIP1, MORF4L1, MPDZ, MPI, MPPE1, MPRIP, MRAS, MRPL27, MRPL35, MRPL37, MRPL52, MRPS11, MRPS14, MRPS15, MRPS22, MRPS25, MRPS33, MS4A6A, MSI2, MSR1, MSRB1, MSRB2, MTCH2, MTCL1, MTF2, MTHFD2, MTHFSD, MTMR1, MTMR14, MTO1, MTR, MVK, MXRA7, MYBBP1A, MYBPC1, MYH10, MYH11, MYH14, MYH3, MYH8, MYL2, MYL3, MYLK, MYLK2, MYO1B, MYO7B, MYO9A, MYOM1, MYOM2, MYOT, MYPN, MYRIP, NAA30, NAF1, NARF, NAT9, NAV2, NAXE, NBAS, NBPF20, NCAM1, NCAPD2, NCOA2, NCOR2, NDUFA10, NDUFA12, NDUFAF5, NDUFAF6, NDUFB6, NDUFB9, NDUFS4, NDUFS7, NDUFV3, NEB, NECAB3, NEDD4, NEDD9, NEK10, NEK9, NEMF, NEO1, NET1, NEU3, NEXN, NFIX, NINJ2, NIPA2, NIPAL1, NIPBL, NIT2, NKIRAS1, NKIRAS2, NMRK1, NOLC1, NOP16, NPAS2, NPEPPS, NPHP1, NPLOC4, NR2C2, NR3C2, NRAP, NRBP1, NREP, NRG4, NSD1, NT5C2, NT5DC2, NUDCD3, NUMA1, NUP205, NUP210L, OBSCN, OCIAD1, ODR4, OGA, OPA1, OSBP2, OSBPL2, OSBPL6, OTOGL, OXNAD1, P4HA2, PACSIN3, PAFAH1B2, PAK1, PALM2AKAP2, PALS2, PARD3, PATJ, PCCA, PCM1, PCNX4, PDCD2, PDCD5, PDE4D, PDE4DIP, PDE5A, PDHX, PDLIM3, PDLIM5, PDLIM7, PDP1, PFKFB3, PFKL, PFKM, PGAP1, PGF, PGM2L1, PGP, PHF21A, PHF8, PHKA1, PHKA2, PHKB, PHLPP2, PHTF2, PI4KB, PICALM, PIGL, PIGV, PJA1, PKD2L2, PKDCC, PKM, PKNOX2, PLA2G4C, PLAAT3, PLCE1, PLEC, PLEKHA1, PLGLB1, PLPP7, PLXNA1, PMEPA1, PMFBP1, PNCK, PNISR, POFUT3, POGZ, POLA1, POLB, POLD2, POLI, POLR1E, POLR2B, POLR2F, POLR2J, POSTN, PPARA, PPARGC1B, PPFIA1, PPFIA4, PPL, PPP1CA, PPP1CC, PPP1R15A, PPP1R2, PPP1R9A, PPP2CB, PPP2R2A, PPP2R3A, PPP2R3B, PPP2R5B, PPP3CB, PPP6R2, PRDM11, PREP, PREPL, PRKAG2, PRKAG3, PRKAR2B, PRKCZ, PROS1, PROX1, PRPF38A, PRRC2A, PRSS12, PRX, PSD, PSMA7, PSMB1, PSMC5, PSMD12, PSMD7, PSME4, PTAR1, PTCD3, PTOV1, PTPN2, PTPN23, PTPN4, PTPRE, PTPRM, PTPRQ, PTS, PTTG1IP, PXDNL, PYGM, PYM1, QKI, QRICH1, RAB10, RAB4A, RABEP2, RABGAP1L, RADX, RAF1, RALGAPA1, RALGAPB, RANBP17, RANGAP1, RAP1B, RAPGEF1, RARB, RASA2, RASAL2, RASSF4, RBBP4, RBFOX1, RBFOX2, RBL1, RBM24, RBM25, RBM28, RBM33, RBX1, RCL1, RELL1, RER1, RETREG2, REV3L, RFC1, RFNG, RFTN1, RFX5, RGS6, RIC8B, RICTOR, RIF1, RILP, RIMKLA, RMND1, RMP64, RNASEH2C, RNF121, RNF130, RNF220, RNLS, RNPS1, ROCK1, RP9, RPA1, RPA3, RPGRIP1L, RPL14, RPL30, RPL31, RPL37, RPL38, RPL41, RPLP0, RPRD1A, RPS15, RPS19, RPS23, RPS25, RPS27, RPS5, RPS6KA3, RPS6KB2, RPUSD4, RREB1, RRP12, RSAD1, RTCB, RTN2, RTN3, RTN4, RUFY1, RUSC1, RUVBL1, RWDD1, RYR1, S100A6, SACS, SAFB2, SAMD11, SAMD14, SAMD4A, SAR1B, SATB2, SATL1, SBNO2, SCN1B, SCN5A, SCOC, SCRN3, SDHC, SEC11A, SEC13, SEC24B, SEC63, SECISBP2, SELENOI, SEMA4D, SEMA6C, SEPSECS, SEPTIN11, SERPINB6, SETD3, SETD4, SF1, SF3B3, SGCE, SGSM1, SGTA, SH2B3, SH2D3C, SH3GLB2, SH3PXD2A, SH3RF2, SHISA4, SIRT2, SIRT3, SIVA1, SKIC8, SLAIN2, SLC11A2, SLC15A4, SLC16A1, SLC1A3, SLC25A13, SLC25A16, SLC25A17, SLC25A23, SLC25A37, SLC25A4, SLC27A1, SLC2A8, SLC35F5, SLC38A10, SLC41A1, SLC41A3, SLC44A2, SLC4A4, SLC4A7, SLC7A2, SLC8A3, SLF2, SLIT3, SLMAP, SMARCA2, SMARCA5, SMARCD1, SMPD4, SMPDL3A, SMU1, SNAP25, SNF8, SNU13, SNX1, SNX17, SNX25, SORBS1, SORT1, SPAG16, SPAG9, SPATA7, SPATS2L, SPDL1, SPG7, SPNS2, SPSB4, SPTAN1, SRL, SRRM1, SRRM2, SSH2, SSH3, SSU72, ST3GAL1, ST3GAL5, STAMBP, STAT2, STAT3, STK25, STK3, STK40, STRIT1, STRN3, STYXL1, SUGP2, SUMF1, SVIL, SYNE1, SYNGR1, SYNPO, SYNPO2, SYPL2, SYTL2, TACC1, TACC2, TADA2B, TALDO1, TANC1, TANGO6, TAPT1, TARBP1, TARS3, TASP1, TBC1D1, TBC1D14, TBC1D8, TBCD, TBL1XR1, TBX1, TCAIM, TCEA3, TCF4, TENM1, TESK1, TET1, TET2, TFIP11, TGFBR3, THAP6, THRA, TIMM50, TINF2, TJAP1, TMEM108, TMEM11, TMEM131L, TMEM164, TMEM165, TMEM175, TMEM38A, TMEM38B, TMEM39A, TMEM63B, TMEM8B, TMOD4, TMPRSS5, TMT1B, TMUB2, TMX3, TNIK, TNNI1, TNNT3, TNPO1, TNPO2, TOGARAM1, TOGARAM2, TOM1L1, TOM1L2, TOR1AIP2, TOR3A, TOX4, TP53BP1, TPD52L2, TPI1, TPM1, TPM2, TPRKB, TRAK1, TRAPPC2L, TRAPPC6B, TRDN, TREH, TRIM17, TRIM55, TRIM69, TRIM7, TRIM72, TRIM8, TRIO, TRIP11, TRIP12, TRMT112, TRPS1, TRPT1, TSC2, TSC22D1, TSGA10, TSPAN3, TTC13, TTC27, TTC3, TTL, TUBB6, TUBGCP2, TUBGCP3, TULP4, TUT4, TXNL1, TXNL4A, TYW1, UACA, UBA1, UBA2, UBA3, UBA52, UBAC2, UBC, UBE2D3, UBE2I, UBP1, UBR1, UBR3, UNC13B, UNC13C, UNKL, UPK3A, UQCRB, UQCRC2, UQCRH, URI1, UROS, USE1, USP24, USP33, USP36, USP37, USP53, USP54, UTP6, UTRN, UXS1, VAPA, VAPB, VCPKMT, VDAC3, VEGFA, VEZF1, VEZT, VILL, VLDLR, VPS26C, VPS39, VPS8, WAPL, WBP4, WDFY3, WDR12, WDR13, WDR37, WDR75, WDR83, WIPF2, WIPF3, WIPI1, WNK1, WNT2B, WTAP, XCR1, XPNPEP1, XPO4, XPO6, YBX2, YBX3, YPEL1, YWHAB, ZBED5, ZBTB44, ZC2HC1C, ZC3H14, ZC3H6, ZDHHC3, ZFC3H1, ZFTRAF1, ZFYVE21, ZMYM2, ZMYND8, ZNF136, ZNF142, ZNF232, ZNF267, ZNF273, ZNF287, ZNF292, ZNF302, ZNF337, ZNF33B, ZNF383, ZNF385C, ZNF398, ZNF418, ZNF518B, ZNF532, ZNF562, ZNF570, ZNF606, ZNF609, ZNF644, ZNF718, ZNF774, ZNHIT6
